Paper: PMC12138069
Gene lists read by software from the paper's tables and supplementary files (Rummagene). Names were converted to human gene symbols, whatever the organism studied; row order is not kept.

Column: mmc2.xlsx-USP37_VS_Vector-Gene_name
Genes (1321): AAR2, AARSD1, AATF, ABI2, ABL2, ABR, ABRACL, ABRAXAS2, ABT1, ACAD11, ACADVL, ACAP2, ACO1, ACOT13, ACOX1, ACP2, ACP6, ACSL4, ACTR1B, ACTR8, ADARB1, ADGRL2, ADK, ADRM1, AFF4, AGA, AGAP3, AGPAT2, AGPAT4, AGRN, AGTRAP, AHNAK, AK6, AKAP12, AKR1A1, ALAS1, ALDH16A1, ALDH1A2, ALDH2, ALDH7A1, ALG11, ALG5, ALG8, ALKBH3, AMOT, AMOTL1, AMZ2, ANAPC5, ANGEL1, ANK2, ANKHD1, ANKRD13A, ANLN, ANP32B, ANP32E, ANXA1, AP2S1, AP3D1, APBB1, APMAP, APOL2, ARFGEF2, ARG2, ARHGEF1, ARHGEF7, ARID2, ARID3B, ARID4B, ARK2N, ARMC10, ARMCX3, ASAH1, ASF1B, ASMTL, ATAD2, ATAD5, ATE1, ATF7, ATG16L1, ATG4B, ATG7, ATG9A, ATL1, ATL2, ATP2B4, ATP5F1D, ATP5IF1, ATP5MF, ATP5MG, ATP5MK, ATP6AP2, ATP6V1E1, ATP6V1G1, ATPAF2, ATRIP, ATXN3, B2M, BAD, BAG1, BAG3, BAG4, BAK1, BANP, BASP1, BAZ2A, BBX, BCAP31, BCAS3, BCKDK, BCOR, BEND3, BET1, BICD2, BLOC1S3, BLTP3A, BMP2K, BOLA1, BOLA3, BORCS6, BORCS7, BRCA1, BRD8, BRK1, BROX, BRPF1, BSG, BTF3L4, BTN2A1, BUB1B, C11orf68, C12orf57, C15orf40, C17orf75, C1orf35, C6orf120, C8orf33, C8orf82, CA2, CAB39, CAP2, CARMIL2, CASP2, CBR3, CBX2, CBX3, CBX5, CCDC106, CCDC117, CCDC6, CCDC8, CCDC88A, CCNA2, CCNH, CCNL1, CD151, CD2BP2, CD46, CD63, CD81, CD99, CDC20, CDC45, CDCA2, CDH2, CDK16, CDYL, CENPF, CENPV, CEP170, CEP78, CEP85, CERT1, CETN2, CFAP36, CFDP1, CGGBP1, CHAC2, CHCHD4, CHCHD5, CHEK2, CHID1, CHM, CHMP2A, CHMP2B, CHMP6, CHMP7, CHP1, CIAO1, CIRBP, CISD2, CLASP2, CLIC4, CLN5, CLP1, CLPTM1, CLPTM1L, CMSS1, CMTR1, CNN2, CNP, CNPY4, COA5, COA6, COA7, COG3, COG8, COIL, COL6A1, COMMD8, COQ3, COQ6, COQ8A, COQ9, CORO1A, COTL1, COX11, COX15, COX20, COX4I1, COX5B, COX6C, CPE, CPNE1, CPS1, CPSF6, CRABP2, CRAT, CRIP2, CRLF3, CRYZ, CRYZL1, CS, CSNK1E, CTDP1, CTDSPL2, CTNNA1, CTNNB1, CTSA, CTTNBP2NL, CWF19L2, CYB5R1, CYCS, CYFIP2, CYP51A1, D2HGDH, DACH1, DCAF1, DCAF10, DCAF8, DCK, DCPS, DCTD, DCUN1D1, DDAH2, DDB2, DDT, DDX11, DDX17, DDX19B, DDX20, DDX27, DDX54, DEK, DERA, DERL2, DFFA, DGKA, DGUOK, DHCR7, DHX34, DHX40, DHX57, DHX8, DIAPH2, DIP2A, DLAT, DNAJA1, DNAJB1, DNAJB6, DNAJC1, DNAJC10, DNAJC17, DNPH1, DOCK6, DPH2, DPM1, DPY19L1, DPY30, DROSHA, DST, DTD1, DUS1L, DUSP3, DUSP9, DUT, DVL2, DYNC1I2, DYNC2LI1, DYNLRB1, DYNLT1, ECD, ECHDC1, ECSIT, EEF1A1, EEF1A2, EEPD1, EFHD1, EGFR, EGLN1, EHBP1, EI24, EIF1B, EIF2B5, EIF3K, EIF3M, EIF4E, EIF5, ELF2, ELL, ELMO2, ELOA, EMC3, EMC4, EML1, EML2, EML3, ENPP1, EP400, EPB41L1, EPB41L5, EPHX2, EPPK1, EPS15, EPS8, ERBB2, ERC1, ERCC1, ERCC4, ERGIC1, ERGIC2, ERO1B, ERP44, ESYT1, ESYT2, ETFB, ETHE1, EXO1, EXOC3, EXOC8, EXOSC2, EXOSC9, EYA3, FADS2, FAF1, FAHD1, FAM107B, FAM20B, FAM32A, FAR1, FARP1, FASTKD1, FASTKD4, FBXL12, FBXL18, FBXL19, FBXO11, FBXO2, FBXO7, FBXW11, FCHO2, FDX1, FEM1B, FHOD1, FKBP14, FKBP2, FLNC, FN1, FNTB, FOXK1, FOXRED1, FPGT, FRYL, FSTL1, FTH1, FTL, FYN, FYTTD1, G6PD, GAK, GALK1, GALNS, GATA6, GATAD2A, GATD3, GBE1, GCAT, GCC1, GCDH, GDAP1, GEMIN2, GFM2, GFPT2, GFUS, GGPS1, GINS2, GIT2, GK, GLCCI1, GLG1, GLRX5, GLTP, GMPPB, GNA13, GOLIM4, GOLM1, GOLPH3L, GOLT1B, GON7, GOPC, GPATCH1, GPC3, GPRASP2, GPRC5C, GPSM1, GPX1, GPX4, GRB2, GRHPR, GRN, GSPT2, GSTK1, GTF2H2C, GTF2H4, GTF3C1, GTPBP3, GUF1, GUSB, H1-0, H1-2, H1-4, H2AZ2, H2BC26, H3-7, H4C1, H6PD, HACD2, HAUS1, HAUS3, HAUS4, HAUS8, HAX1, HDAC8, HDDC3, HDGFL3, HEATR6, HEBP1, HELB, HELLS, HEXIM1, HGH1, HGS, HIC2, HIF1AN, HINT1, HINT3, HIRIP3, HK1, HLA-B, HLCS, HMGB2, HMGB3, HMGCS1, HMGN1, HMMR, HNRNPA2B1, HNRNPA3, HNRNPC, HNRNPH1, HNRNPH2, HNRNPM, HOOK3, HOXB9, HOXD13, HP1BP3, HPF1, HSD17B7, HSPA2, HSPA8, HSPB1, HYCC1, HYPK, IAH1, IARS2, IBA57, IDE, IDH3A, IFT22, IFT25, IGBP1, IGF2BP1, IKBKB, IMP3, IMP4, INA, INCENP, INF2, ING5, INTS10, INTS12, INTS15, INTS8, IP6K1, IQCB1, IQGAP2, IQGAP3, IRF2BP2, IRF2BPL, IRF3, ISG15, ITGAV, ITPA, ITPRIP, JPT1, KANSL3, KCTD10, KCTD12, KDELR1, KDM2A, KDM2B, KDM5A, KHDC4, KIAA0930, KIAA2013, KIDINS220, KIF18A, KIF1B, KIF22, KIF2C, KIF5A, KIF5C, KIN, KLC3, KLC4, KLHL11, KNL1, KPNA4, KTI12, L2HGDH, LAMB1, LAMP1, LAMTOR4, LANCL1, LARS2, LBR, LDLRAP1, LGALS1, LGALS3BP, LIG3, LIMD1, LIN7C, LIN9, LLGL1, LMBRD2, LMF2, LMO7, LONP2, LPCAT2, LRCH2, LRIF1, LRP1, LRRC14, LRRC41, LRSAM1, LSM14B, LSM8, LTV1, LYPLA2, LYRM4, LZTR1, MACROD1, MAD2L2, MAIP1, MAN1A2, MAN1B1, MAOA, MAP2K3, MAP2K4, MAP2K7, MAP4K5, MAP7D1, MAP9, MAPK8, MAPK9, MAPKAPK2, MAPRE3, MAPT, MASTL, MBNL1, MCCC1, MCM5, ME1, MEAF6, MED16, MEN1, METTL15, METTL16, METTL5, MFN1, MGME1, MGST1, MICAL3, MICALL1, MIER1, MINDY3, MIS18BP1, MKLN1, MKRN2, MLF2, MLLT1, MLYCD, MMGT1, MMS19, MMUT, MOCS3, MON2, MORF4L1, MORF4L2, MPDU1, MPHOSPH6, MPHOSPH8, MPZL1, MRFAP1, MRPL15, MRPL16, MRPL17, MRPL2, MRPL22, MRPL28, MRPL3, MRPL33, MRPL35, MRPL37, MRPL40, MRPL42, MRPL43, MRPL48, MRPS12, MRPS14, MRPS21, MRPS23, MRPS28, MRPS35, MRPS6, MRRF, MT-ATP8, MT-ND1, MT-ND4, MT-ND5, MTA1, MTARC1, MTDH, MTERF3, MTFP1, MTHFD2, MTIF3, MTMR1, MTMR6, MTMR9, MTPAP, MTR, MTX2, MUL1, MXRA7, MYEF2, MYL6B, MYO18A, MYO5A, MYO9B, N4BP1, NAGK, NAP1L1, NCBP2, NCBP3, NCOA6, NDC80, NDRG1, NDRG2, NDRG3, NDUFAF3, NDUFAF6, NDUFAF7, NDUFB1, NDUFB11, NDUFB8, NDUFS4, NDUFS7, NDUFV3, NEBL, NECTIN3, NEDD1, NEFM, NEK7, NELFB, NEU1, NEXN, NF1, NFATC2IP, NFX1, NGDN, NHEJ1, NIFK, NIP7, NIT1, NME2, NMNAT1, NMRAL1, NMT2, NOA1, NOM1, NONO, NOP14, NOP53, NOTCH3, NOVA2, NPC1, NPC2, NQO1, NRBF2, NRDE2, NRF1, NSD2, NSD3, NSMCE1, NSMCE3, NSMCE4A, NSRP1, NSUN4, NT5C2, NUBP1, NUDCD1, NUDT1, NUDT8, NUDT9, NUFIP1, NVL, OARD1, OCIAD1, OGT, OMA1, ORC2, OS9, OSBPL2, OSTM1, OTUD5, OTUD6B, OTUD7B, OVCA2, OXCT1, OXSM, P3H3, PAGR1, PAK1, PALD1, PALLD, PALM, PAPOLG, PAPSS2, PARP1, PARS2, PATZ1, PBDC1, PBXIP1, PCBD1, PCBP2, PCF11, PCGF6, PCYT2, PDCD5, PDF, PDHX, PDK1, PDK2, PDK3, PDXDC1, PDZD8, PEPD, PEX1, PEX16, PFDN2, PFDN4, PFDN5, PFN1, PGM2L1, PGRMC1, PHC1, PHC2, PHF14, PHLDB3, PHPT1, PHYH, PIGS, PIH1D1, PIKFYVE, PIN1, PIP4K2C, PISD, PITPNA, PITPNB, PJA1, PKIB, PKP2, PKP4, PLA2G4A, PLD3, PLEKHA1, PLK1, PLPP6, PLS3, PMF1, POFUT2, POLB, POLD2, POLE, POLE2, POLE3, POLG2, POLR1F, POLR1G, POLR1H, POLR2C, POLR3A, POP4, PPA1, PPFIBP1, PPIA, PPIB, PPIF, PPIL1, PPM1B, PPM1F, PPP1R11, PPP1R13L, PPP1R14B, PPP1R21, PPP1R9B, PPP2R2D, PPP3CA, PPP4R2, PPP6R1, PPT1, PRAF2, PRCC, PRDX3, PREB, PRKAB1, PRKAR1A, PRKCI, PRKD2, PRMT7, PRNP, PROCR, PRPF38B, PRPS2, PSAP, PSEN1, PSMB3, PSMD10, PSME2, PSME4, PTBP1, PTBP3, PTDSS1, PTDSS2, PTGES2, PTK2, PTMS, PTPMT1, PTPN1, PTPRF, PTRHD1, PUM2, PXDN, QNG1, QPCTL, QTRT2, RAB10, RAB11FIP1, RAB1A, RAB23, RAB27A, RAB32, RAB3D, RAB3GAP1, RAB3GAP2, RAB4A, RABGGTB, RAC1, RAC3, RACGAP1, RAD23A, RAF1, RAI14, RALBP1, RALGAPA1, RANBP10, RANGRF, RAP2C, RAVER2, RB1, RBBP4, RBBP9, RBM10, RBM23, RBM26, RBM34, RBM6, RBM7, RBMS1, RBMS2, RBMX, RBP1, RBPJ, RCOR1, RDH10, RDH14, REEP4, RELCH, RER1, RETSAT, RFK, RFX5, RGS10, RHOA, RHOT1, RHOT2, RIMOC1, RING1, RIOK2, RIOX2, RMND1, RMP64, RNASET2, RNF138, RNF14, RNF213, RNF25, RNPS1, RP2, RPAP1, RPE, RPIA, RPL13A, RPL18, RPL19, RPL21, RPL26L1, RPL31, RPL35, RPL35A, RPL36A, RPL37A, RPL7A, RPL7L1, RPL9, RPLP1, RPP30, RPP38, RPP40, RPS19, RPS19BP1, RPS2, RPS20, RPS24, RPS25, RPS26, RPS5, RPS6, RPS6KA1, RPS7, RPTOR, RPUSD2, RRAGA, RRAS, RRP15, RSL1D1, RTF2, RTKN, RTN1, RTN4IP1, RUSF1, RXRB, S100A11, SAAL1, SACK1D, SACS, SAP30, SAP30BP, SCAF1, SCAMP1, SCARB1, SCCPDH, SCD, SCFD2, SCO1, SCRN2, SDK2, SEC16A, SEC22B, SEC24B, SELENOM, SENP1, SEPHS1, SEPHS2, SEPTIN3, SEPTIN6, SERINC1, SERPINB6, SERPINB9, SERPINH1, SETD1A, SETDB1, SGF29, SH3BGRL3, SHC1, SHCBP1, SHMT1, SHPK, SHPRH, SIGMAR1, SIL1, SIN3B, SINHCAF, SIPA1, SIRT1, SIX1, SIX4, SKIC3, SLC12A7, SLC25A12, SLC25A17, SLC25A22, SLC25A32, SLC25A5, SLC27A2, SLC29A1, SLC33A1, SLC35B2, SLC38A2, SLC39A14, SLC6A15, SLIRP, SLTM, SMAD4, SMAP1, SMAP2, SMARCA1, SMARCA4, SMARCB1, SMARCC1, SMG1, SMNDC1, SMS, SMYD5, SNAPIN, SND1, SNF8, SNIP1, SNRPA1, SNW1, SNX1, SOAT1, SOD1, SOD2, SORD, SP4, SPART, SPCS1, SPECC1L, SPNS1, SPOP, SPOUT1, SPRYD4, SPTLC1, SPTLC2, SQLE, SQSTM1, SRA1, SRCAP, SRFBP1, SRP14, SRP9, SRSF3, SRSF7, SRSF9, SRXN1, SS18, SSBP3, ST13, STARD7, STAT1, STK10, STK24, STMN1, STT3A, STX17, STX18, STX3, SUGP1, SUGP2, SULT1A1, SUPT6H, SURF2, SUV39H2, SUZ12, SYK, SYNJ2BP, SYVN1, TAB2, TADA2B, TAF1B, TAF2, TAF5L, TARBP1, TATDN1, TBC1D9B, TBCA, TBK1, TBL2, TCAF1, TCEAL1, TDRD3, TECR, TERF2IP, TEX264, TFAM, TFIP11, TIMCC, TIMM10, TIMM10B, TIMM29, TIMM8A, TIMM8B, TIMP1, TKFC, TLE5, TLK2, TM9SF1, TMCO1, TMED2, TMEM106B, TMEM165, TMEM230, TMEM256, TMEM263, TMF1, TMLHE, TMT1B, TMTC3, TMX4, TNPO2, TNPO3, TOM1, TOMM40, TOP2B, TOP3B, TOR1B, TOR3A, TPD52, TRAM1, TRAPPC2L, TRAPPC5, TRAPPC6B, TRAPPC8, TRIAP1, TRIM24, TRIM27, TRIM65, TRIP10, TRIP6, TRMT112, TRMT13, TRMT5, TRMT6, TRMT61B, TRUB1, TSC1, TSC2, TSC22D4, TSEN34, TSLIG2, TSPAN33, TSPAN6, TSR2, TSR3, TTC19, TTC28, TTF2, TTI1, TUBA4A, TUBB4A, TUBB6, TUBGCP5, TUT4, TXLNA, TXN, TXNDC9, TXNRD1, UACA, UBE2C, UBE2D2, UBE2E3, UBE2Q1, UBL7, UBQLN2, UBTF, UBXN1, UBXN6, UBXN7, UCKL1, UFC1, UFD1, UFM1, UHRF1, UNC45A, UNG, UNK, UPF2, UQCC1, UQCC4, UQCRB, UQCRH, UQCRQ, URI1, USF1, USP13, USP33, USP36, USP37, USP4, UTP14A, UTP25, UTP6, VAMP7, VAMP8, VARS2, VASP, VCPIP1, VDAC1, VDAC2, VDAC3, VIPAS39, VKORC1L1, VPS13A, VPS18, VPS33B, VPS36, VPS53, VPS72, WARS2, WASHC4, WBP2, WDR24, WDR35, WDR4, WDR46, WDR54, WDR59, WDR6, WDR62, WDR73, WDR89, WLS, WNK1, WNK2, WTAP, WWOX, XPA, XPO7, XRCC4, XXYLT1, YAP1, YBX1, YBX3, YEATS2, YEATS4, YES1, YOD1, YTHDF3, YWHAH, ZBTB11, ZBTB21, ZCCHC12, ZCCHC17, ZDHHC5, ZFAND1, ZFP62, ZFPL1, ZFYVE16, ZGPAT, ZHX2, ZKSCAN4, ZKSCAN8, ZMAT2, ZMYM1, ZNF121, ZNF24, ZNF281, ZNF326, ZNF362, ZNF512B, ZNF574, ZNF579, ZNF593, ZNF598, ZNF629, ZNF691, ZNF768, ZNHIT6, ZWINT, ZYX, ZZZ3

Column: mmc3.xlsx-USP37_VS_Vector-Gene_name
Genes (914): AAMP, ABCC1, ABCC4, ABCD3, ABCE1, ABHD2, ABRAXAS2, ACBD3, ACIN1, ACLY, ACSL4, ACTG1, ACTR2, ACTR3, ACVR1B, ADAT1, ADGRE5, ADRM1, AFF4, AGO2, AHCYL1, AHNAK, ALDOA, AMD1, ANAPC7, ANKFY1, ANKIB1, ANKRD13A, ANO6, ANTXR2, ANXA2, ANXA5, AP1AR, AP1G1, AP1S1, AP2B1, AP2M1, AP2S1, AP3S1, AP5Z1, APEX2, APLP2, APP, ARCN1, ARF1, ARF4, ARF6, ARIH2, ARL6IP1, ARL6IP4, ARL8A, ASCC3, ASXL1, ASXL2, ATAD2, ATL3, ATP11C, ATP13A1, ATP13A2, ATP13A3, ATP1A1, ATP1B3, ATP2A2, ATP2B1, ATP6AP2, ATP6V0A1, ATP6V0A2, ATP6V0D1, ATP6V1C1, ATP6V1F, ATR, ATXN3, AUP1, AXL, AZIN1, BAG2, BAG6, BAX, BAZ1A, BCAP31, BIRC2, BIRC6, BNIP1, BOP1, BORCS5, BORCS8, BRAP, BTBD2, BUB3, BUD31, C2CD2, C5orf15, CACYBP, CAD, CAPN1, CAPN15, CAPN2, CARD10, CASC3, CASK, CAV1, CAVIN3, CBX3, CBX5, CBX6, CCDC14, CCDC6, CCDC85B, CCND1, CCT2, CCT4, CCT7, CCT8, CD320, CD83, CDC123, CDC20, CDC37, CDC42SE1, CDC50A, CDC73, CDIPT, CDK2, CDKN1A, CFAP36, CFL1, CHMP1B, CHMP2A, CHTOP, CLCN6, CLINT1, CLTA, CLTC, CLUH, CMIP, CNP, CNTLN, CNTROB, COPA, COPS2, COPS3, COPS8, COPZ1, CPD, CPT1A, CRNKL1, CSDE1, CSE1L, CSNK1G3, CSTB, CTNNA1, CTNNB1, CTR9, CUL1, CUL4A, CUTA, CYP51A1, DAG1, DARS1, DCAF7, DCPS, DCTN2, DCTN4, DCUN1D1, DDB1, DDI2, DDX24, DDX39B, DDX5, DESI1, DFFB, DHCR24, DHX9, DIP2B, DNAH6, DNAJA1, DNAJB2, DNAJB6, DNAJC13, DNAJC5, DNMT1, DRAP1, DSG2, DSTN, DUT, DYRK1A, EDF1, EEA1, EEF1A1, EEF1B2, EEF1D, EEF1G, EEF2, EFNB2, EHD1, EHD4, EHMT2, EID1, EIF1AX, EIF2AK4, EIF2S1, EIF2S3, EIF3A, EIF3B, EIF3C, EIF3E, EIF3H, EIF3M, EIF4A1, EIF5A, EMC6, EMC7, EML4, ENO1, EPB41L2, EPHA2, EPS15, EPS15L1, ERBB2, ESYT1, EWSR1, EXOC8, EXOSC2, EXOSC6, EXOSC7, EZR, FAF1, FAF2, FAM120A, FAM174B, FANCD2, FANCI, FASN, FBL, FBXO11, FBXO33, FBXW5, FDFT1, FGFR1, FGFR4, FHL2, FLNA, FOCAD, FTL, FUNDC1, G3BP1, GALK2, GANAB, GAPDH, GDAP2, GDPD1, GEM, GFUS, GGA1, GINM1, GIPC1, GLRX, GLRX3, GNAI2, GNAS, GNB1, GNB2, GNG5, GNL3, GOLGA7, GORASP2, GPAA1, GPI, GPR108, GPRC5A, GSS, GSTP1, GYS2, H1-0, H1-2, H1-3, H1-4, H2AC12, H2AC6, H2AX, H2AZ2, H2BC21, H2BC4, H3C1, H4C1, HACL1, HAS2, HECTD1, HERC1, HERC2, HGS, HIF1AN, HINT1, HIVEP2, HK1, HK2, HLA-C, HNRNPA1, HNRNPA2B1, HNRNPC, HNRNPD, HNRNPF, HNRNPH1, HNRNPK, HNRNPM, HNRNPR, HNRNPU, HSD17B12, HSP90AA1, HSP90AB1, HSPA1B, HSPA4, HSPA8, HSPB1, HSPD1, HTATIP2, HUWE1, IL32, ILF2, ILF3, IMPDH2, INAFM2, INTS2, INTS7, IPO8, IQGAP1, IRF3, IST1, ITCH, ITGA5, ITGB1, ITM2B, ITPR3, JAK1, KANSL1L, KAT2A, KCNN4, KCTD10, KHDRBS1, KIDINS220, KIF2C, KIFC1, KIRREL1, KLHL11, KLHL27, KLHL7, KLHL9, KPNA2, KPNA6, KTN1, LAMB3, LAPTM4A, LARP1, LCP1, LDAF1, LDHA, LDHB, LDLR, LEO1, LGALS1, LMBRD1, LMNA, LMNB1, LMNB2, LRBA, LRRC58, LSM7, LYN, MACROH2A1, MACROH2A2, MAGOH, MAP1LC3C, MAP2K3, MARCHF5, MAT2A, MATR3, MCL1, MCM4, MCM6, MCM7, MCMBP, MCOLN3, MDH1, MED4, MELK, MFN1, MFSD1, MGA, MGRN1, MIB1, MKLN1, MOAP1, MORC3, MORF4L1, MORF4L2, MOV10, MREG, MSH6, MTA2, MTCH2, MTDH, MX1, MYCBP, MYD88, MYH9, MYL6, MYO1B, NAA15, NACA, NAP1L4, NAPEPLD, NASP, NCAPD2, NCKAP1, NCS1, NDC1, NDFIP1, NEDD8, NEURL4, NGLY1, NISCH, NME2, NMI, NOC2L, NONO, NOSIP, NPM1, NR2F6, NRP1, NUCLEOLIN, NUDT21, NUMA1, NUP107, NUP133, NUP153, NUP155, NUP188, NUP205, NUP93, NUP98, NUTF2, OCIAD2, OGFOD1, OGT, OLA1, ORC5, OSBPL2, OTUD5, OTULIN, PABPC1, PAICS, PAQR3, PAWR, PBK, PCID2, PCM1, PCNA, PCNX3, PDCD6IP, PDE12, PFDN5, PFKM, PFN1, PGAM1, PGAM5, PGD, PGK1, PHB2, PHF2, PHLDA1, PI4K2A, PIK3R4, PIP4P1, PIP5K1A, PKM, PKN2, PKN3, PKP2, PKP4, PLAA, PLAAT3, PLAU, PLEC, PLEKHA1, PLEKHB2, PLIN2, PMAIP1, PNMA1, PNPLA2, POLD1, POLE3, POLR1A, POLR1D, POLR2A, POLR2B, POLR2L, POLR3A, POLR3F, PPIA, PPIB, PPIH, PPP1CA, PPP2CA, PPP2CB, PPP2R1A, PPP4C, PRDX1, PRDX2, PREB, PREPL, PRKACB, PRKDC, PRMT1, PRMT5, PRPF19, PRPF40A, PRPF8, PRXL2B, PSAT1, PSMA1, PSMA2, PSMA4, PSMA5, PSMA6, PSMA7, PSMB1, PSMB2, PSMB3, PSMB9, PSMC1, PSMC2, PSMC3, PSMC6, PSMD11, PSMD2, PSMD4, PSMD7, PSMD8, PSME3, PSMG1, PSMG3, PTBP1, PTDSS1, PTK7, PTMA, PTPN9, PTTG1IP, PWP1, PYGL, RAB14, RAB1A, RAB21, RAB2A, RAB3GAP2, RAB7A, RAB8A, RABGEF1, RAC1, RACGAP1, RACK1, RAD18, RAD21, RAD23A, RAD23B, RALY, RAN, RANBP1, RANBP6, RAP1A, RBBP4, RBCK1, RDH10, RECQL, REEP4, REEP5, RELT, RER1, REXO2, RFC1, RFC2, RFC4, RFWD3, RGPD1, RHBDD3, RHOA, RIIAD1, RNF114, RNF123, RNF126, RNF130, RNF167, RNF168, RNF185, RNF220, RNF24, RNF5, RNH1, RPL10, RPL13, RPL13A, RPL14, RPL15, RPL17, RPL18, RPL18A, RPL19, RPL22L1, RPL23, RPL23A, RPL24, RPL27, RPL27A, RPL28, RPL29, RPL3, RPL30, RPL31, RPL34, RPL37A, RPL38, RPL4, RPL6, RPL7, RPL7A, RPL8, RPL9, RPLP0, RPS10, RPS15, RPS15A, RPS16, RPS17, RPS2, RPS21, RPS24, RPS26, RPS27, RPS27A, RPS3, RPS3A, RPS4X, RPS6, RPS7, RPS8, RPS9, RRBP1, RRM2, RSPRY1, RTN3, RTN4, S100A10, S100A11, S100A16, S100A2, SACK1H, SAE1, SAP30BP, SAR1A, SCAMP1, SCAMP3, SCAMP4, SCD, SCRIB, SDC1, SDCBP, SEC11A, SEC22B, SEC61A1, SEC62, SEMA4C, SEPTIN11, SERBP1, SET, SF3A1, SF3B1, SF3B2, SF3B3, SGTA, SH2B3, SH3BP5L, SHARPIN, SHMT1, SIDT2, SKP1, SLC12A2, SLC12A4, SLC12A7, SLC15A4, SLC16A1, SLC16A3, SLC18B1, SLC19A1, SLC1A4, SLC1A5, SLC20A1, SLC25A3, SLC25A5, SLC26A11, SLC26A6, SLC27A2, SLC29A1, SLC2A1, SLC2A8, SLC38A1, SLC38A2, SLC38A5, SLC38A7, SLC39A14, SLC3A2, SLC44A1, SLC4A2, SLC52A2, SLC6A6, SLC6A8, SLC7A11, SLC7A2, SLC9B2, SLCO4A1, SMAGP, SMARCA5, SMARCB1, SMARCC1, SMARCC2, SMC1A, SMCHD1, SMTN, SNAP23, SND1, SNRNP70, SNRPD3, SNRPG, SNRPN, SP100, SPCS2, SPOP, SPRY4, SPTBN1, SPTLC1, SQLE, SQSTM1, SRP14, SRP54, SRP9, SRSF1, SRSF9, SSB, ST13, STAM, STAM2, STEAP2, STEAP3, STK11IP, STK3, STT3A, STX4, STX8, STXBP3, SUB1, SUMO3, SUPT4H1, SURF2, SURF4, SUZ12, SVIP, SYNCRIP, SYNGR2, TAB1, TACC1, TACC3, TALDO1, TAPBP, TARBP1, TAX1BP1, TBC1D31, TBL2, TCAF1, TCEAL8, TCEAL9, TCP1, TDP2, TEX264, THTPA, TIMM8B, TKT, TMEM165, TMEM184C, TMEM209, TMEM214, TMEM41B, TMEM59, TMEM87A, TMPO, TMT1B, TMX2, TNFAIP1, TNFRSF12A, TNKS2, TOMM70, TOP1, TOP2A, TOR4A, TP53I11, TPI1, TPM4, TRAF2, TRAF3, TRAF7, TRAPPC1, TRIM14, TRIM28, TRIM32, TRIP12, TRMT6, TRPC4AP, TSG101, TUBA1B, TUBA1C, TUBB, TUBB4B, TULP3, TXNL1, U2AF1, U2AF2, UAP1, UBA1, UBA3, UBA52, UBA6, UBAC1, UBE2C, UBE2D2, UBE2E1, UBE2G2, UBE2H, UBE2K, UBE2L3, UBE2M, UBE2N, UBE2R2, UBE2S, UBE2T, UBE2V1, UBE2Z, UBE3A, UBE3C, UBL5, UBL7, UBQLN1, UBR5, UBTD1, UBXN1, UBXN7, UBXN8, UCHL5, UCK2, UHRF1, UIMC1, UNC45A, UPF1, USP13, USP14, USP16, USP22, USP24, USP33, USP34, USP48, USP5, USP7, USP9X, VAMP3, VAMP8, VANGL1, VAPA, VARS1, VCP, VDAC3, VPS13A, VPS26A, VPS26C, VPS37C, VPS45, VPS52, WDR41, WDR43, WDR6, WLS, WRNIP1, XPC, XPO1, XPO7, XRCC5, XRCC6, XRN2, YBX1, YBX3, YWHAB, YWHAE, YWHAG, YWHAZ, ZC3H14, ZDHHC18, ZDHHC2, ZDHHC5, ZDHHC9, ZEB1, ZMPSTE24, ZMYM3, ZMYND11, ZNF280C, ZNF32, ZNRD2, ZUP1, ZWINT

Column: mmc4.xlsx-Proteins-Gene_names
Genes (110): ACTB, AHSG, ATP1A2, ATP5F1A, ATP5F1C, C1orf35, CALD1, CALM1, CAPRIN1, CAPZA2, CDK1, CLCC1, CLPTM1, DDB1, DDX18, DDX6, EIF4A3, EIF4B, ENO3, EWSR1, EXOSC3, FTSJ3, FXR1, FXR2, G3BP2, GANAB, GAPDH, GET4, H1-0, H1-2, H1-4, HIF1AN, HIGD1A, HNRNPA1L3, HNRNPA2B1, HNRNPA3, HNRNPAB, HNRNPC, HNRNPF, HNRNPH1, HNRNPH3, HNRNPK, HNRNPM, HNRNPU, HSPA4, IGF2BP1, LAGE3, LSG1, LSM12, MAPK1, MAPK3, MAPRE1, MCM3, MCM7, MTDH, MYH9, MYL6, NONO, NOP2, NPM1, NSRP1, NUCLEOLIN, NUFIP2, OTUD4, PABPC3, PABPN1, PARP1, PDIA3, PELP1, POLR1C, POLRMT, PSMA3, PTMA, QDPR, RAB21, RBMX, RBX1, RPL13, RPL13A, RPL17, RPL18A, RPL31, RPL4, RPS24, RPS3A, RPS5, RPS9, RSL1D1, RTCB, RTRAF, SART3, SEC61B, SERBP1, SLTM, SND1, SUGT1, TAF15, TAF8, TBL3, THRAP3, TOMM22, TRA2B, TRIM28, TUBA3C, TUBB2A, USP37, XRCC5, YBX1, YWHAZ, ZCCHC3
